Paper: PMC11584324
Gene lists read by software from the paper's tables and supplementary files (Rummagene). Names were converted to human gene symbols, whatever the organism studied; row order is not kept.

Column: LSA-2024-02866.nxml-Table_1-Heavy_metal
Genes (7): NPC1, SLC12A9, SLC30A1, SLC33A1, SLC35B1, SLC35B2, SLC38A2
